Paper: PMC12818434
Source: Rummagene, which extracts columns of genes from supplementary tables. Genes are given as human symbols even where the study used another organism, and not in the table's order.

Column: pnas.2510950123.sapp.pdf-6-Gene_target
Genes (8): NOD1, GSDMD, ALPK1, CASP4, MYD88, NAIP, NLRC4, TLR2
